Paper: PMC13590054
Gene lists read by software from the paper's tables and supplementary files (Rummagene). Names were converted to human gene symbols, whatever the organism studied; row order is not kept.

Column: mmc1.docx-7-Gene_Symbol
Genes (24): ADAMTSL2, AEBP1, ANTXR1, CCL20, CD24, CDK12, COL1A1, COL1A2, COL3A1, COL4A1, CTSK, DNMT1, IGLL1, LOXL4, MARCKS, MSN, PEA15, PODN, RGCC, STMN3, THBS2, THY1, VIM, YWHAH

Column: mmc1.docx-8-GPNMB
Genes (28): ABCC5, ANXA1, ANXA5, CAMK1G, CD1E, CFL1, COL6A3, CXCL8, EFEMP1, EPHA3, FHL2, GSN, ITGAX, LCN2, LGALS3, LUM, NIBAN2, PKM, PLXDC2, RTN1, SCPEP1, SLC7A1, SVEP1, SWAP70, UBD, UBE2Q2, VASH1, ZBTB33

Column: mmc1.docx-9-DCN
Genes (24): ABR, CLIP3, CXCL6, CYTH2, DACT3, FABP5, GALNT16, HEYL, JCHAIN, KDELR3, MAB21L2, MYC, PPP1R15A, QSOX1, RAB7B, SGK1, SLC1A3, SLFN11, SUSD2, SYT11, TCEAL3, TLR7, TMEM144, YWHAZ

Column: mmc1.docx-10-LOC647506
Genes (26): ABCB4, ACTN1, CD83, CD93, COL16A1, CSTB, DHRS9, EFEMP2, FBLN5, IL32, ISLR, ITGAV, MAPK13, MFAP4, MOXD1, MVP, PDGFRA, RARRES1, RHOQ, S100A11, SGK1, SHTN1, SRPX, TIMP1, TMEM165, TOP6BL

Column: mmc1.docx-11-RAP1GAP
Genes (29): BTG2, C5AR1, CCDC3, DKK3, ELF3, FCGR2A, FLOT2, FSTL3, GJA1, GNPDA1, LXN, MMP23B, NIN, NRXN2, OLR1, PPM1M, RCC2, RNF115, SDCBP2, SELENON, SLC16A3, SOX9, TGFB3, TMEM154, TNFAIP3, TNFRSF12A, TSPAN4, TUBA1B, TUBA1C

Column: mmc1.docx-12-NKD2
Genes (29): ADCY3, AKR1B15, CABIN1, CCDC9B, CRIP2, CSRNP2, CYBRD1, DBN1, DLGAP4, DPYSL2, EMP1, GAS6, GEM, HSP90AB1, JAM3, MACROH2A1, MANF, ME2, PLA2G7, PTGDS, RIOX1, RNASE1, RNF150, SERPINE2, SF3B4, SPINT2, TMEM50B, TUBA1A, VCAN

Column: mmc1.docx-13-ANKRD33
Genes (31): ADAMDEC1, ALDH3B1, CD36, CLDN11, CLIC6, CRISPLD2, E2F3, F2RL1, FAT1, FOS, HPS5, HYOU1, KLHL29, LAMB1, MYADM, NDE1, PAG1, PARVG, PPA1, PSME3, PSORS1C1, RAP2A, RET, RRAS, SDF2L1, SETX, SH3KBP1, SINHCAF, SPRED1, THBS1, VWA5A

Column: mmc1.docx-14-ADCY7
Genes (28): ACTB, ADGRG1, ALDH18A1, ATP8B4, BCL2, BCL3, CDKN1A, CILP, DAB2, GIPC1, GM2A, GSTP1, GUCY1A1, HMCN1, IL7R, INMT, MMP9, NEURL1B, PDE1A, PIK3IP1, PLCXD3, PRICKLE1, PYGB, SNRPA, SPOCK2, TPGS2, WIPI1, ZNF841

Column: mmc1.docx-15-ATP6V1F
Genes (30): ACSL4, ACSS1, ALDH3A1, ATF3, CBFB, CD163L1, CHST9, CUEDC1, DNAJB11, DOCK11, DXO, FAM111A, FCGBP, HSPA4L, MLEC, MMP7, PITRM1, PTGFRN, RECK, SEC61A1, SERPINH1, SOX4, SPRYD3, STMN2, TCEAL9, TIGAR, TMED3, TP53I3, TXNDC5, ZYX

Column: mmc1.docx-16-Rank_Gene_Symbol_kMEblack_kME_Magnitude_1_0_1_Notes_1
Genes (31): ACOT9, ARHGEF16, CALR, CCDC24, CD163L1, CLSTN1, DYNLL1, EPDR1, FTSJ1, GPR34, GRAMD1A, GRM8, ITM2A, KCTD15, LIMA1, MCM6, PDLIM1, PPARG, PRAG1, PTPN1, RHBDD2, RHOC, SCNN1A, STAT3, TFCP2, TNIP1, TPSAB1, TWSG1, TYMS, UNC119, WFS1

Column: mmc1.docx-17-Rank_Gene_Symbol_kMEblack_kME_Magnitude_1_0_1_Notes_1
Genes (29): AACS, ACYP1, AJUBA, CD58, CLEC14A, CTSG, EVI5L, FLOT1, HES4, HSPA12A, HSPA8, IKBKG, ITGAL, KLHL29, KLHL3, MCM3, NTS, PDGFRB, PFN1, PIGR, PREB, RANGAP1, RHOBTB1, RTL8C, SELENOS, SNAP25, SPATS2, TUBB6, ZNF816

Column: mmc1.docx-18-Rank_Gene_Symbol_kMEblack_kME_Magnitude_1_0_1_Notes_1
Genes (30): ACOT12, ANKRD29, ATP9A, BORA, CCN1, CDH15, CKS2, DNM2, DONSON, ECT2, GNA12, GSS, KCTD12, LRRC1, LRRC32, LRRN3, NPAS2, NUP93, PLIN2, PLK2, RASL11B, RBCK1, SLC9A1, SPSB1, TAX1BP3, TMEM204, TTYH3, URGCP, ZNF550, ZNF671

Column: mmc1.docx-19-Rank_Gene_Symbol_kMEblack_kME_Magnitude_1_0_1_Notes_1
Genes (31): ASTN2, BACE2, C19orf25, CCND1, CPA3, CXCL12, EDNRA, EMILIN1, FAR1, FMO1, GFPT1, GLS, INHBE, LHFPL2, LIPA, MIS18BP1, MTMR11, NPL, NRSN2, NUSAP1, PLTP, PPIL1, PRCP, SLC38A6, SLC9D1, SQSTM1, TOMM40L, TRIM5, TRMT11, UGT2A3, ZFP36

Column: mmc1.docx-20-Rank_Gene_Symbol_kMEblack_kME_Magnitude_1_0_1_Notes_1
Genes (31): AEN, ARPP21, C1orf198, CANX, CREB3L2, DDB2, DNAJA1, EFCAB11, ENDOD1, FANCG, FCHO2, FMNL2, GOLM1, HMMR, ITGB5, JAM2, KPNA2, LASP1, LHFPL6, MAPKAPK2, NAP1L1, NDN, P4HA2, PARVA, RAB6A, RPS27L, SERPINA12, SH3YL1, TCF4, TUBB4B, UNC5CL

Column: mmc1.docx-21-Rank_Gene_Symbol_kMEblack_kME_Magnitude_1_0_1_Notes_1
Genes (28): A1BG, ANXA13, APOL2, ARHGAP17, C6orf89, CCDC88A, DYNLL1, ESAM, FICD, FOXN4, H2AJ, HSPBAP1, IER5, ITM2C, MOGAT3, MXD1, PLA2G4C, PRXL2C, PXDN, RAPGEF5, RBP7, ROBO1, SESN1, SLC22A17, STX3, UGT3A1, ZEB2, ZNF513

Column: mmc1.docx-22-Rank_Gene_Symbol_kMEblack_kME_Magnitude_1_0_1_Notes_1
Genes (29): ABCC4, ABLIM3, ADIRF, ALPK2, AMY1A, ANO10, ANXA4, ARMCX1, BAG3, BAMBI, CLDN7, EEIG1, GPX7, KDM5B, MICU2, MMD, PEDS1, PRSS23, RALGPS1, SCAMP5, SLC16A14, SRXN1, TGFBI, TIMP3, TMEM263, TOP2A, TOX3, TRIOBP, VASP

Column: mmc1.docx-23-Rank_Gene_Symbol_kMEblack_kME_Magnitude_1_0_1_Notes_1
Genes (30): ANXA6, ARHGAP23, C9orf152, CDC45, CKAP4, CNTN3, COL14A1, COPE, EXOC3L4, FNTB, FREM2, GATAD2A, HEG1, ILK, NR4A2, PACSIN2, PAMR1, PLCB2, PON2, PTMA, RRM2B, S100A14, SLC25A43, SLC4A7, STMN1, STX4, TP53INP1, TSLIG3A, VPS33B, ZC3H12B

Column: mmc1.docx-24-Rank_Gene_Symbol_kMEblack_kME_Magnitude_1_0_1_Notes_1
Genes (32): ACER3, ADNP2, APOC2, ARID5B, ARMCX6, BCL6B, BYSL, CEPT1, CNTRL, CYGB, DCAF4, DHRS7, DTX1, ELOVL2, FCER1A, ITGB1BP1, LACTB2, MBNL2, MCM2, PRR15L, RAD51AP1, RMI2, RRS1, SERPINB8, TNC, TP63, TSPAN17, UBE2J1, UHRF1, VPS45, WNT11, ZNHIT6

Column: mmc1.docx-25-MOSPD2
Genes (31): ABHD17C, AGK, ALAS1, AMY1C, C1GALT1C1, CAPRIN1, CNN3, CORO1C, DRC9, GALC, GJA4, GORASP2, GSTM1, GSTM2, HSPA1B, KCNK17, KNTC1, MAGED1, MIS12, MMP11, NDUFS2, SH3RF1, SLC13A3, SNX29, SRFBP1, SRPRA, STAG3, TM4SF4, TMEM204, TOX3, TRPM8

Column: mmc1.docx-26-LOC644684
Genes (28): ADM2, AHSP, C17orf100, CLDN2, CYP1B1, EGR1, FBXO30, HBD, KCNS3, LDHA, LRRC17, MLF2, MLIP, PARVB, PASK, PIEZO2, REEP4, RGMB, RPS6KC1, RWDD2A, SPNS2, SPTSSA, TBCE, TK1, TXNRD1, WDR20, ZHX2, ZNF75D

Column: mmc1.docx-27-HSPA4
Genes (25): ARHGAP18, ARL5B, BHLHE40, CCDC34, CCDC86, DUT, ELMOD3, EMC2, FKBP1A, HDGF, LYRM4, NLGN4X, NOP58, PAPSS1, PDIA5, POGLUT1, PPIF, PRUNE1, PSMD3, TEAD2, TFIP11, TMEM47, VPS11, ZNF608, ZWINT

Column: mmc1.docx-28-FGF18
Genes (25): C12orf76, CREB3L4, DNAJB12, FGF23, FRA10AC1, FRK, GFOD2, GRINA, GTSF1, HOXB5, LAMTOR3, LMAN2L, LRRC45, MBD3, MPRIP, OSGIN1, PPP6R1, PXN, RBBP6, RCBTB2, RNLS, SLC22A1, SNX14, STK35, UNC119B

Column: mmc1.docx-29-LOC728148
Genes (26): ABT1, AOC3, C16orf86, CLDN15, CXCL14, DCAF7, EEF1AKMT2, EHD3, ERCC2, FANCC, FECH, GOLGA2, IL17RB, IQSEC2, ISY1, LSG1, MAG, PRKD2, RPAIN, SIAE, SIK3, SLC11A2, SLC50A1, THSD4, TRAPPC12, UXS1

Column: mmc1.docx-30-ADH7
Genes (28): ARL4D, FBXW4, IL1R2, IPCEF1, IRX3, MAP2K3, MPHOSPH9, MPV17L, NCAPD3, NMT1, NMT2, NR2F6, NT5DC1, OSGIN1, POLR2C, PPP1R10, PRG2, RPL14, SACK1D, SCAND1, SEMA4G, SIPA1, SRD5A2, STRN, SUGP1, SULT1A2, TCP1, ZNF576

Column: mmc1.docx-31-IP6K1
Genes (27): AGAP3, AKAP8, ANGPT2, CHERP, CLPTM1L, COG5, DNAJC3, F2, GAREM1, KAT2B, LGALS8, LRTOMT, LYVE1, NAA50, NEK3, OR4S1, PHOSPHO2, PLPPR1, R3HDM2, SFXN2, SLC13A5, SLC35B2, SLC68A1, ST3GAL4, STRIP1, THRAP3, TMEM185A

Column: mmc1.docx-32-C17orf81
Genes (23): ANAPC1, ANKRD28, AP1AR, ATP11C, BAG4, CIRBP, DDX59, DRC7, EXOSC6, FAAH, HEPACAM, KCTD6, LBX2, LYVE1, MOCS1, MT2A, NDST1, PFDN2, SACK1F, SLC15A1, SLC35G6, ZBTB44, ZIK1

Column: mmc1.docx-33-ESRRA
Genes (25): AGAP3, COG7, DNASE1L3, EGFLAM, EIF4EBP2, ERMAP, EXOSC10, FGFBP2, GDE1, GPR19, GTF2IRD1, H3-3B, HOXA5, LIPC, MRPS34, MT1F, PRDX6, SCG5, SPATA2L, SPIN3, TBC1D2, TESK2, TMCO6, WDR36, ZDHHC16

Column: mmc1.docx-34-C12orf43
Genes (28): ACP6, ADAMTSL3, ALK, ATP2B2, BRF2, CNNM3, CPTP, DHRS4L2, FAN1, FRYL, GNPNAT1, HMGN5, IGF1, KHDRBS3, LMBRD2, MT1A, NONO, PANX2, PKN2, PPM1E, PTK2B, SLC25A22, SPSB3, TFB1M, TIGD2, TIGD5, TSPAN6, ZNF629

Column: mmc1.docx-35-ARRB1
Genes (25): ABCG2, AQP9, BAZ1B, CBLC, CYP3A43, DEPDC5, DGCR8, EXOSC4, FAM53A, GTF2H4, H1-10, KLHL8, L3MBTL3, NCOA1, NMRK1, PCED1A, PLD1, RABGEF1, RASGRP2, RND2, RNF32, SLC25A10, SUPV3L1, THNSL2, TRIT1

Column: mmc1.docx-36-PIK3R4
Genes (25): ADCY1, ADK, AGFG2, BCHE, CITED2, COX20, CRTC2, DHX40, DOLPP1, EEF1B2, FZD8, GCDH, HS3ST3A1, KLHDC9, KRIT1, LGI1, MOCOS, NCAM2, PANX1, PAOX, PDE2A, POMT1, RAB37, SKAP1, TCEA1

Column: mmc1.docx-37-LOC644126
Genes (24): ANKRD16, CNGA1, CREBBP, CSE1L, ENPEP, FAM174C, GCNT2, HSD17B14, ITGA7, LURAP1L, MFSD8, MT1E, NAGS, NR5A2, ORC2, PROZ, RAI14, S1PR1, SLCO4C1, SUN2, TAPT1, TMEM82, UBE3C, ZBTB4

Column: mmc1.docx-38-CORO2A
Genes (28): ABCB7, BMERB1, C6orf120, CALN1, CARD10, CPEB3, CREBL2, DLG1, EPHB1, GEMIN4, GIN1, GRAMD1C, HAL, HLCS, HMGB1, IFT20, INSL5, LIAS, LYST, MED1, NR1I3, OVGP1, PER2, SLC22A10, SLC6A16, TEF, TUBD1, ZNF696

Column: mmc1.docx-39-SLC31A1
Genes (28): CALM1, CLDN14, CPN1, DCUN1D4, DHRS12, FCN2, FRRS1, GPRASP2, H4C11, HIRIP3, KMO, MPST, MT1X, NCKAP1, NTHL1, OPLAH, PCBP2, PMF1, PRKCI, RAB40B, RETREG1, RNF128, SAMD4A, SARDH, SOWAHC, TIMM10B, XRCC5, XRN1

Column: mmc1.docx-40-IGFALS
Genes (29): ADGRL2, ADI1, ARMC5, ASB9, AZGP1, BEND7, BOLA1, BRWD1, CDH23, CYP2C19, DCAF6, FAM184A, FIBCD1, HLX, KHK, KRT10, LRRFIP2, MMUT, MTFR1L, PPIE, PRPF38A, RAB17, SAT2, SKIDA1, SLC25A17, SMIM19, SMPDL3A, VSNL1, ZCCHC9

Column: mmc1.docx-41-SLC27A5
Genes (28): AASS, ASS1, B3GNT6, CHAD, CHN2, CUTC, DNAJC25, ELOF1, ENPP1, GOLIM4, KDSR, MTMR10, NDRG2, NEU4, OXER1, PBLD, PKD2, POLE, PTGR3, SNAP47, SRD5A1, TPCN2, TRMT1L, UBL3, UPB1, USP47, WDR81, ZNF784

Column: mmc1.docx-42-NR3C2
Genes (27): AADAT, ACMSD, AGMO, CMC2, DCAF11, DGCR6, FAXDC2, GGACT, GPER1, GYS2, HEXIM2, KCNN2, MAF, MAMLD1, MBNL3, MIMS2, MPIG6B, NAT1, PLLP, RLIG1, RMND1, SLCO1B1, STAT5B, SULT1E1, TFPI, XPA, ZNF407

Column: mmc1.docx-43-NAPEPLD
Genes (23): ABCA6, AQP11, CHCHD7, CYB5D2, DNAJC12, ENKD1, ESPNL, FBXO38, FOLH1, GLS2, GXYLT1, HOGA1, HSD17B11, IDNK, ING1, NAAA, NIPAL1, PCBD1, RTTN, SHF, TADA1, ZCWPW1, ZFP1

Column: mmc1.docx-44-EBPL
Genes (24): ABHD15, ACADSB, AHCY, APOF, ASPG, ASTE1, C11orf71, DNAJC19, GLYAT, GRTP1, ITCH, LARGE1, LRRC3, MET, OAT, PACSIN3, PON3, PPP1R1A, PXMP2, SLC16A10, ST13, ST3GAL1, ZNF358, ZNF511
